Paper: PMC10646096 (part 1 of 3)
Source: Rummagene, which extracts columns of genes from supplementary tables. Genes are given as human symbols even where the study used another organism, and not in the table's order.

Column: 41467_2023_43262_MOESM6_ESM.xlsx-E1_Spectral_Counts-Gene
Caption: of E2s with ubiquitin-related proteins (Fig. 2f, g, Supplementary Fig. 5, and Supplementary Data **3**)  Supplementary Data 3
Genes (651): TMEM33, SLC39A7, MAP1B, ATP2B1, SRSF5, SLC25A11, ADNP, AHNAK, ZC3HAV1, RPS17, EEF1G, TECR, MYL6B, HNRNPA3, TAF4, FLNC, CCDC88A, ARPC1A, CAPZA1, NIPBL, IPO4, HNRNPC, ALG13, PFKP, H4C1, CAD, QPCTL, HSPD1, COPA, TUBB8, KPNA2, CEP170, SMARCA5, SRSF4, KIF5A, DDX17, JUP, PNN, MYBBP1A, SFXN1, TUBB2A, PHF3, NDUFA9, GALK1, IPO7, PITPNB, TMOD3, H2AC11, LRCH2, JAK1, SRSF7, CAMSAP3, DSP, UBA3, HSPA9, FLNA, DARS1, NOP56, KIF5B, ATP2A2, MYL12A, SNRNP200, SERBP1, SLFN13, FBL, SNRNP40, MYH14, SLC25A13, ACOT9, RPL3, RPS6, AKAP8L, CTCF, RBM5, IRS4, HSPA5, DNAJA1, HACD3, RIOK1, TCERG1, MYH7B, GNB2, RBM6, NOP2, EEF1A2, VIM, POLD3, PRPF31, AIFM1, STK38, SPTBN2, PRPF19, YBX1, RPS23, IARS1, RPS4X, SURF4, LRPPRC, MCM3, PPM1A, ACSL4, IGF2R, EIF3A, MTX2, CLTC, KIF19, UNC45A, PRDX1, RPL19, RPS3A, MTHFD1, CAND1, RPL14, UTRN, CAPZA2, TMEM165, LMNB1, COPB1, DCTN4, VDAC2, PLEC, PPP1R12A, TIMM50, EFHD2, RPS11, YTHDF2, MYO1A, TRIM28, HACL2, NUDC, SLC25A1, RPL28, NES, RRP12, RCN2, RPL18A, WIZ, GOLGB1, TRA2B, PSMA4, PRPSAP2, CORO1C, NUP205, HNRNPR, MYH11, HSPA1L, UBA2, NEXN, DNAJC10, SEC16A, MGA, TMX3, ATG7, RGPD5, EIF4G1, DOCK7, TBR1, DHX9, DHCR7, DDOST, FHL1, PRDX2, HSP90B1, SPTBN1, CPSF1, ACTR2, PRMT5, NOC4L, PDS5B, DIS3, XPO5, PPP1CA, SVIL, RPS3, IMMT, KHDRBS1, PSMD11, NDUFA10, NCAPD3, SRRM1, PDCD11, CDC5L, DDX5, DYNC1H1, ZC3H18, EPPK1, RPL4, GNB1, HAX1, AKAP12, PFKL, NUP155, MYO1B, KTN1, EIF4A2, SART1, IPO9, BMS1, MYL6, VDAC3, NOTCH2, RUVBL2, UBA6, CLK3, IVNS1ABP, PRSS3, PABPC1, STT3A, PABPC4, ZDBF2, DNAJA2, PPM1B, SAFB, GFAP, DHRS7B, HNRNPF, LARP1, MFAP1, UBE2D2, MYO1C, SRSF3, BAG2, RHOT1, ACTA2, MATR3, H2BC3, ZFR, ACAT1, ACAP2, RPL18, LBR, NOMO2, PRPSAP1, WDR6, PRPF6, TMOD2, MDN1, H2AX, ATP1A3, IPO5, UFM1, LUC7L2, HSPA8, SNRPD1, MARCKS, NUCLEOLIN, HSPA4, ZMYM4, SLC25A4, ACSL3, RAD50, RPS27, ACTR1B, CCT7, SRCAP, TMOD1, RPL8, PLS3, PSMD3, TMPO, MYCBP2, RGPD1, SCYL2, TUBA8, PPP1R9B, TTC28, SRSF6, XRCC5, DPYSL3, SSB, HNRNPAB, COXFA4, DDX3X, CTTN, AHSA1, RPL30, ZNF638, HSP90AA1, CSE1L, SLC1A5, PARP1, HEATR1, SLFN11, PSMA7, SLC25A5, HNRNPA0, BEX5, SNRPD3, CDK1, GATAD2B, RPLP0, HNRNPL, SGSM2, EPB41L2, RPS8, DDX41, CEBPZ, YY1, SMARCA2, DDX21, GCN1, SON, THOC2, PPP6R3, FLNB, HSP90AB1, NCAPG, GSN, MAGED1, HSPA6, CCDC88C, PGAM5, TJP1, BCLAF1, SAMM50, MDC1, HNRNPH1, SMC2, SLC25A10, COL5A2, UPF1, ARHGAP21, PIGR, ATP12A, WDR77, SF3B2, SKIC8, CHD4, CDS2, DNAJB6, ADRM1, SPNS1, RPL5, ABCD3, COPG1, MTDH, RPS18, DKC1, KPNB1, MCM7, NONO, NUP93, POLR2B, PSMC5, PSMD2, NEK5, TESK2, RPL13, RPL24, ARF1, SAFB2, CKAP5, CNP, TUBA1A, TRAP1, OBI1, SMARCA4, SLC3A2, TFAM, SCO2, RPL7, ATP5F1A, NUP133, IPO8, RACK1, RNGTT, MYO19, SUN2, NKTR, POLR2A, SF3B4, NUP214, GANAB, H2AZ2, HNRNPK, CANX, RPL12, SUGP2, NUP210, CCDC144A, POTEE, ARPC4, SPTB, PHB1, RPS20, MYO18A, NUDT12, ARGLU1, ARL1, HCFC1, YBX3, RPL21, TCOF1, MTMR14, RPS14, HNRNPD, RPN1, EEF2, NUP160, GEMIN4, REST, DOCK8, TUFM, GCDH, TPR, STK38L, PI4KA, DNAJB2, GTF2I, PRPS1, FARSA, CPSF2, MAGED2, SRRT, SF3B3, FAM120A, LARGE1, UBR4, DHX15, E2F7, RNF213, SSR4, AKAP13, FASN, RANGAP1, DNAJC7, MMS19, CHERP, TWF1, EIF4A1, RRBP1, EIF5B, SLC25A12, SLC25A6, BAG6, ENO3, CHCHD3, SRSF10, ACTN4, DDX46, THRAP3, SNRPD2, AGK, PSMC6, UBA5, ACTR1A, DIDO1, SEC61A1, EIF4B, TUBB3, KPNA1, PBRM1, NUP188, PSMA1, LMNB2, PHGDH, U2AF2, RPS27A, RPL15, FIP1L1, SPEN, ARF5, CYC1, MYH7, SFPQ, CFL1, C1orf35, RPL7A, RBM39, SRPRB, NCBP1, PTBP1, RPS10, ATAD3A, VDAC1, EEF1A1, HNRNPA2B1, PRPF40A, NUMA1, MOV10, MAP4, USP9X, KDELR2, HNRNPUL2, CTNNA1, SF3B1, CEP350, XPO1, MYO1G, ACTN1, TRA2A, XPOT, DCD, RPL27A, HUWE1, RARS1, PPP2R2A, PRPS1L1, RPS5, UBR5, ZNF469, RUVBL1, LAS1L, DNAJC11, MACF1, RANBP2, ARF4, RPL22, LARS1, RBM17, UQCRC2, RBMX, MYO6, DYNC1I2, CENPF, ATP5F1B, RPA1, FAF2, ATP2B4, CCT8, XRCC6, TCP1, USP24, RPL23, CACNA2D2, PRPF8, MYO1D, ADSL, SMC4, KRT1, RCN1, ACTBL2, EIF3B, SRSF1, TOP2B, RB1CC1, HNRNPU, ACTR10, MYO5C, MYH9, SUPT6H, GTF3C1, ATP1A1, GAPDH, U2SURP, SLC25A31, UBA1, AQR, CLASP2, EPRS1, CAPZB, MTA2, MYO1E, PFKFB3, CTNNB1, NPM1, EIF4A3, RBM25, SPTAN1, DPM1, SPIN1, RHOT2, NASP, RPS19, NOP58, NAE1, ACTR3, ARPC2, CKAP2, UBE2C, H3C1, SLC25A3, RIF1, OTUD4, PHF5A, EFTUD2, RPN2, SMC1A, ESYT2, RAD21, PSMD1, SPINDOC, RPL29, MPRIP, ILF3, LMNA, WNK1, ACIN1, SYNCRIP, RPL27, HNRNPA1, PSMC1, TUBB, RPS2, RBM10, EIF3F, ATAD3B, RPL10, HSPA1A, DNAH2, RPS7, MYO9B, PRKDC, IPO11, MYH1, PPP1CC, NOC3L, PRPS2, MYO5B, CCT4, RPL6, DCTN1, DOCK4, RPL34, TWF2, TRIP13, DBN1, LIMA1, ATP5F1C, SMC3, COPG2, CCT5, RPS16, RGPD3, SLC16A1, PABPC3, SATB2, CHD3, SRRM2, FLII, IGF2BP1, RPS9, FANCI, TUBB6, KIF11, TOP2A, MYO5A, MYH10, HNRNPM, CREBBP, RPL10A, PHB2, ZRANB2, CDIPT, OFD1, AKAP8, COPB2, RPL17, PRRC2A, ANKFY1, SAE1

Column: 41467_2023_43262_MOESM6_ESM.xlsx-SAINT-PreyGene
Caption: of E2s with ubiquitin-related proteins (Fig. 2f, g, Supplementary Fig. 5, and Supplementary Data **3**)  Supplementary Data 3
Genes (649): DDX21, GOLGB1, AKAP8L, WDR6, DCTN4, PLEC, RPS3A, RHOT2, PRMT5, RANBP2, GCDH, NUP133, NUP205, PRPSAP1, SUN2, ATP2B4, CAPZA1, MYO9B, HNRNPM, RNGTT, SLC25A1, REST, JAK1, RPL30, SAFB, CTCF, RPS5, MGA, TCERG1, CHCHD3, CYC1, MYH14, RPL24, AIFM1, U2AF2, EPRS1, NDUFA9, RPL4, DHX9, SF3B3, RPS10, ILF3, RPL12, SLC25A13, NOC3L, UBA5, RARS1, MOV10, CHD4, RUVBL1, HNRNPH1, MYH7, XPO5, U2SURP, PRPSAP2, DIS3, RPL22, CKAP2, DYNC1I2, TTC28, SNRPD2, HCFC1, DHX15, RPL14, UQCRC2, PSMD3, MDC1, ZNF638, RB1CC1, UBA1, H4C1, MYO1B, SLC25A3, TOP2A, RBMX, ACTN4, PHF5A, RAD21, CPSF2, ADNP, DNAJB2, RPL8, DNAJC10, CHD3, RPS23, HEATR1, GSN, SRSF1, BCLAF1, CSE1L, COPG2, MYL6, RBM6, CEP170, XRCC6, HNRNPA3, RPS27, DNAJB6, RPL10, ATP5F1B, PRDX2, EEF2, SPIN1, MYO1A, PSMC1, HSPA5, HSPA9, TUBB, PSMA7, SLFN13, EFTUD2, TUBB2A, WNK1, SLFN11, SF3B4, RBM25, RAD50, PABPC4, JUP, CFL1, NES, VDAC2, EIF4G1, WIZ, MYCBP2, EPB41L2, MYH10, CNP, NEK5, RGPD3, RIF1, NAE1, MYL6B, UBA6, PLS3, CHERP, CAND1, CORO1C, NOP56, NUP214, NUP188, ACAP2, PHGDH, OBI1, BMS1, GTF3C1, DHRS7B, NUMA1, ATG7, SLC39A7, RBM10, EIF4A3, EPPK1, SCYL2, TBR1, LMNB1, IPO9, SGSM2, SPTBN2, PSMD11, PRPS1L1, PRPS1, SNRPD3, PDS5B, TMPO, NUP93, MTDH, ARF5, VDAC1, UPF1, TRIP13, SUPT6H, IPO4, XRCC5, LAS1L, TUFM, ACIN1, NCAPD3, CCDC144A, HNRNPD, RPL23, SAMM50, LBR, RNF213, AQR, RPA1, KDELR2, RPL27A, DDOST, STK38, PRDX1, GEMIN4, IVNS1ABP, SYNCRIP, RBM39, RPL19, RPL29, RPS18, EIF3F, POLR2B, ATAD3A, LARS1, HNRNPL, RCN1, SLC25A10, RPS27A, TUBB6, RPS11, PIGR, ATP1A3, AHSA1, FHL1, SPEN, PPP1R12A, KPNA1, KHDRBS1, RPL28, COXFA4, TMEM33, PFKFB3, HACL2, SRSF5, BEX5, CENPF, IPO5, ACOT9, ARF4, NASP, KPNB1, DPYSL3, SPTAN1, OTUD4, FASN, ARL1, CCT4, MYH1, RHOT1, PRPS2, SLC1A5, LARGE1, LARP1, XPO1, ARHGAP21, HNRNPU, HSP90AB1, H2AC11, STK38L, DOCK8, AKAP8, RPL5, RPS8, SATB2, TMOD2, UBA2, MYO18A, RPS6, ENO3, PTBP1, SMARCA2, NUDC, MFAP1, C1orf35, H3C1, PSMD1, YTHDF2, RPS14, EEF1A2, NDUFA10, LMNB2, MYH7B, HNRNPF, CKAP5, RUVBL2, RRP12, SRSF4, ACTR2, FLNB, MACF1, PGAM5, PSMC5, CLK3, TUBB8, IRS4, FLII, RGPD1, USP24, MYO1C, ZFR, DOCK7, CREBBP, TWF2, HSPD1, NKTR, SNRNP200, SRCAP, CTTN, HNRNPC, TUBA1A, DBN1, SLC25A31, TMOD3, CLASP2, IGF2BP1, YBX3, MDN1, SRRM2, NUP155, SSR4, PRSS3, SRRM1, HNRNPUL2, MYL12A, PDCD11, SMC2, TMX3, NOTCH2, DNAH2, SMC3, CCT5, THRAP3, RPS3, CEBPZ, QPCTL, DKC1, MTHFD1, DARS1, UBE2D2, RPS19, PFKP, CANX, EFHD2, PI4KA, TFAM, ATP5F1C, RPS2, ADRM1, CPSF1, LUC7L2, HSPA1L, SUGP2, NEXN, ATP2B1, SLC25A11, DDX17, ESYT2, SRSF3, PSMA1, FLNC, RCN2, LIMA1, PPM1A, THOC2, DIDO1, TRA2A, SRSF10, MAP4, PRRC2A, ANKFY1, RPS9, AGK, RPS16, LRPPRC, FAF2, TIMM50, RANGAP1, RPL7, NOMO2, ATP2A2, SLC16A1, ARPC4, GNB1, ARGLU1, MAGED2, YBX1, TJP1, VIM, ACTA2, RACK1, RPL10A, SMARCA5, MYO5B, RPLP0, DCTN1, SLC25A6, PHB2, ALG13, MTX2, CDK1, H2AZ2, SAFB2, RIOK1, CLTC, SF3B1, MPRIP, PPP6R3, TMEM165, H2BC3, DDX3X, UBR4, NIPBL, NUP210, H2AX, EIF5B, RBM5, UBE2C, COPB1, GCN1, PRPF40A, ACTR10, TOP2B, RPN1, SLC3A2, ADSL, CDC5L, PPP2R2A, TCOF1, HACD3, RPL17, SAE1, BAG6, CAPZA2, DYNC1H1, KIF19, MAGED1, CCDC88A, RPL15, SFPQ, RPS4X, POLD3, MCM7, PHF3, TWF1, KIF5B, VDAC3, RPL7A, PSMA4, DNAJA2, ATAD3B, MYO19, GALK1, SLC25A12, TESK2, DPM1, KTN1, SVIL, NOC4L, SPTBN1, RPL18A, GAPDH, MMS19, RPL3, CTNNA1, PRPF8, MYO5C, FBL, ACTBL2, SRSF7, UBR5, SART1, SON, UNC45A, NOP2, HAX1, PRKDC, DDX46, AHNAK, ACTR1A, MTMR14, FARSA, AKAP13, ARPC2, MTA2, SEC61A1, TAF4, SPNS1, CACNA2D2, HNRNPAB, PABPC3, SLC25A4, IGF2R, EIF4A1, PRPF31, SRSF6, MCM3, ATP5F1A, SCO2, CAD, SPINDOC, FANCI, SNRPD1, MYO1G, MAP1B, SRPRB, NUDT12, NCAPG, RRBP1, ZNF469, HSP90AA1, PSMC6, CCT8, PPP1CC, HUWE1, MYBBP1A, TRIM28, NUP160, XPOT, NONO, ZRANB2, PRPF19, SMC1A, IMMT, NOP58, DCD, BAG2, MYO6, ACTR1B, NUCLEOLIN, MYH11, FLNA, RPL6, ZC3HAV1, AKAP12, UFM1, ZMYM4, PABPC1, GATAD2B, OFD1, MATR3, HSPA8, RPN2, HNRNPK, COPB2, HNRNPA1, RPL18, RPS7, PNN, LMNA, CDIPT, STT3A, CAMSAP3, RPL13, WDR77, IPO7, SEC16A, RPL21, ACSL4, EIF4B, ZDBF2, TECR, PRPF6, CCT7, HNRNPA0, ZC3H18, SKIC8, ARPC1A, GNB2, ACTN1, RPL34, EIF3A, HNRNPA2B1, SURF4, TMOD1, IPO8, KPNA2, EIF4A2, NCBP1, TPR, DOCK4, ACAT1, PPP1R9B, PBRM1, PHB1, ATP1A1, HSPA6, TUBB3, TRA2B, TCP1, RPS20, SF3B2, DNAJC7, MYO1E, ABCD3, PFKL, DNAJC11, PPM1B, IARS1, PPP1CA, RGPD5, UBA3, MYH9, SPTB, CTNNB1, SRRT, CEP350, ACSL3, RPS17, CDS2, ATP12A, FIP1L1, USP9X, POTEE, E2F7, UTRN, COPG1, PSMD2, DNAJA1, PARP1, SFXN1, MARCKS, POLR2A, FAM120A, KIF11, TUBA8, NPM1, COPA, GFAP, SERBP1, LRCH2, SMARCA4, RPL27, ACTR3, KRT1, DDX41, PITPNB, YY1, TRAP1, MYO1D, HNRNPR, CCDC88C, KIF5A, MYO5A, SNRNP40, DDX5, GTF2I, EIF3B, ARF1, EEF1A1, CAPZB, SLC25A5, COL5A2, EEF1G, SMC4, HSPA4, DHCR7, SSB, HSP90B1, RBM17, GANAB, IPO11

Column: 41467_2023_43262_MOESM11_ESM.xlsx-Fig1a-b-Unnamed_0
Caption: Source Data file
Genes (32): UBE2T, UBE2J1, UBE2V1, UBE2QL1, UBE2I, UBE2Z, UBE2R2, UBE2S, UBE2Q2, UBE2D1, UBE2D2, UBE2D3, UBE2L6, UBE2B, UBE2A, UBE2G2, UBE2K, UBE2M, UBE2L3, UBE2V2, UBE2C, UBE2E1, UBE2F, UBE2E2, UBE2Q1, UBE2W, UBE2J2, UBE2N, UBE2D4, UBE2E3, UBE2H, UBE2G1

Column: 41467_2023_43262_MOESM11_ESM.xlsx-Fig2b-Unnamed_3
Caption: Source Data file
Genes (6): RNF40, UBR4, RNF20, UBE2A, UBR2, HUWE1

Column: 41467_2023_43262_MOESM11_ESM.xlsx-Fig2c-Unnamed_2
Caption: Source Data file
Genes (28): UBE2J1, UBE2G1, UBE2I, UBE2L3, UBE2E1, UBE2A, UBE2D3, UBE2G2, UBE2QL1, UBE2H, UBE2B, UBE2M, UBE2F, UBE2C, UBE2S, UBE2T, UBE2U, UBE2N, UBE2Q2, UBE2J2, UBE2V1, UBE2L6, UBE2E2, UBE2K, UBE2D1, UBE2D2, CDC34, UBE2R2

Column: 41467_2023_43262_MOESM11_ESM.xlsx-Fig2d-Unnamed_2; 41467_2023_43262_MOESM11_ESM.xlsx-Fig2e-Unnamed_1
Caption: Source Data file
Genes (34): UBE2J2, UBE2D3, UBE2L6, UBE2E1, UBE2I, UBE2D4, UBE2Z, UBE2U, UBE2A, UBE2D2, UBE2C, UBE2Q1, UBE2G1, UBE2D1, UBE2E2, UBE2L3, UBE2K, UBE2W, UBE2S, UBE2B, UBE2R2, UBE2V1, UBE2QL1, UBE2M, UBE2Q2, UBE2V2, UBE2H, UBE2N, UBE2E3, CDC34, UBE2G2, UBE2T, UBE2J1, UBE2F

Column: 41467_2023_43262_MOESM11_ESM.xlsx-Fig2f-Unnamed_1; 41467_2023_43262_MOESM11_ESM.xlsx-Fig2g-Unnamed_1
Caption: Source Data file
Genes (38): UBE2S, UBE2F, UBE2E1, UBE2QL1, UBE2R2, UBA6, UBE2A, UBE2D1, UBE2U, UBE2I, ATG10, UBE2J2, NAE1, UBA1, UBE2G2, UBE2Q2, UBE2H, CDC34, UBE2L3, UBE2K, UBE2L6, UBE2B, UBE2D3, ATG7, UBE2C, UBE2G1, UBE2V1, UBA5, UBA3, UBE2E2, UBE2D2, UBA2, UBE2J1, UBE2N, UBE2M, SAE1, UBE2T, ATG3

Column: 41467_2023_43262_MOESM11_ESM.xlsx-Fig2f-Unnamed_2
Caption: Source Data file
Genes (744): RNF40, UBR2, TMEM165, TCP1, SLC25A5, DHCR7, OTUB1, DDX41, SAFB2, CDS2, PSMC5, TESK2, CKAP5, NEK5, CPSF2, ARF4, COPG2, ACSL4, UBE2A, CREBBP, PLB1, SNRPB, DAXX, TTC28, DYNC1LI2, PBRM1, CENPF, SCO2, NUP214, RCC1, RPL13, RPN2, SRP14, RBM6, EFHD2, ATAD3B, NUP205, MMS19, UBE2J1, GPR180, KDELR2, CTNNA1, HDLBP, PANK4, ATP1A3, GLG1, ANO8, HSPA4L, TECR, NOP56, EEF2, RPL11, RNGTT, UPF1, PPP1CA, SPEN, RBM25, MYH1, FHL1, GTF3C3, RPL7A, RFC3, PDS5B, H2BC3, RPS20, RPL17, EIF5B, PITPNB, SMC1A, COG1, ACTR1A, SLFN11, SEC61A2, CCT7, ARMC8, EFTUD2, LMNA, ARIH2, TNPO3, CHD5, CHCHD3, RPL8, SMCHD1, CCT8, LLGL1, SLC25A12, VDAC1, CAND1, PSMC4, SLC16A1, TPI1, GATAD2B, NCAPD2, EIF3H, HSPA8, MYO18A, FANCD2, DNPEP, RPS3, MTOR, NASP, RPL6, NONO, PGAM5, SNRNP40, UBE3C, ILF3, ACTR1B, AHNAK, MPRIP, SKIC8, RPL10A, MYH7, PRKDC, NOP14, PARP1, UBE2F, UBE2V2, RAB5C, YWHAQ, GCDH, EDC4, UBE2I, MDC1, DDB1, IPO5, PHB2, NUP133, NUDC, EIF4G3, MKI67, RPS16, TARDBP, CCDC47, CCT3, FLNC, RARS1, SUMO3, SUMO1, TUBB6, SEL1L, RBM14, KDELR1, TBC1D9B, DPM1, PSMD6, NES, IARS1, CDC34, ATG10, H2AZ2, ITCH, CKB, NKTR, POLR2B, ARPC2, ADAR, ABCD3, DOCK8, MCM3, SUMO2, RFC1, HAX1, TPR, BAG2, CPSF1, SLC25A4, IGF2R, LETM1, USP7, PDIA3, COXFA4, UBE2D1, MYL12A, TUBB2A, SMARCA2, GNB2, SLC25A1, WDR6, RPL24, ACSL3, ZMYM4, CAD, COPG1, DHRS7B, NIPBL, KTN1, UBE2K, PIGR, LARGE1, IPO8, CBR1, TRIM11, SMN1, CTNNB1, SUPT16H, ADSL, SLFN13, PHF3, DNAH2, LUC7L2, RPN1, TENM3, FOXK2, CSNK2A1, ARF5, EIF4G1, IPO7, RBM5, NOC3L, MYH7B, SF3B4, TUBB, MYH11, PDCD11, ZRANB2, REST, PSMD11, CTCF, H1-3, EIF4A1, NAP1L1, DNAJC10, RACK1, SFXN1, CCAR2, YWHAE, MAEA, COPB1, GTF2I, RBM39, UBR1, ALG13, SMARCA5, TNPO2, ZC3H18, TBCD, RHOT1, UBA2, HSPH1, DDX21, IRS4, EPB41L2, ZFTRAF1, EXOSC7, PRDX1, UBR5, ACTR10, COPA, CYC1, NUP93, RPS18, HACL2, MCM10, NAE1, PCBP2, UBA1, LMNB2, UBA3, RAD50, LUZP1, PSMD2, TMEM109, TCERG1, DNAJA2, KCMF1, NXF1, CALU, KIF20B, TMX3, AGPAT2, UNC45A, AKAP13, PSMC3, UBE2R2, RPL27A, BAG6, RRP1, AKAP8, ARF1, CEBPZ, ELP1, EEF1A2, RPA1, C1QBP, SUGP2, KIF19, PRSS3, SPIN1, NUP210, DCTN4, RPL26, SRP9, ATAD3A, TFAM, SPTB, EPRS1, COL5A2, TES, PKM, YWHAZ, DYNC1I2, RPL12, SLC25A6, NUP98, STT3A, ACTN2, GNB1, SNRNP70, HTRA2, HEATR1, GOLGA2, PRPSAP2, RPL27, CCT4, PPP6R3, U2AF2, SLC1A5, ZNF326, IMMT, SEC63, ATP2B1, KPNA2, GOLGB1, PSMD7, XPO7, MYCBP2, SERBP1, SUPT6H, FASN, FAM120A, CAND2, UBE2C, XRCC6, AUP1, ADNP, POLD1, ZFR, GTF3C1, PSMD3, H1-2, PRPF8, NOC2L, AHSA1, STK38L, RPSA, UBE2N, TOP2A, STUB1, GAPDH, RPS2, PRDX6, ATP1A1, RPS19, JUP, FANCB, FLOT1, MAGED1, FOXK1, KHDRBS1, RPS5, SMARCA4, CCDC88A, UBE2S, NCAPD3, RPS27, PHB1, UBE2L6, EIF4A2, ATG7, CKAP2, RPL23A, PSMD1, CCDC144A, CDK1, EIF3C, FAAP100, H3C1, AQR, TRA2A, ARGLU1, CEP350, NUP155, HSP90B1, TUFM, HSP90AA1, QPCTL, LDHA, ACTR2, ATP5F1C, NADSYN1, UBA5, RPS7, YBX1, ATP2B4, ENO3, VCP, EEF1A1, DYNC1H1, CHD4, TRAP1, SLC3A2, PRPS1L1, HADHA, CALR, EPPK1, LMNB1, USP9X, SNRPD1, SRSF1, RANBP10, DDX52, HNRNPUL1, EIF2S3, ABCF1, WDR26, SPNS1, MYH14, UBE2J2, PSMD12, SP1, POLR2A, HNRNPM, NOP58, GALK1, ERGIC2, SMC4, TJP1, PAICS, TUBB8, TRIM32, CSNK2A2, DIDO1, HSPA4, DNAJC11, TUBB3, PSMA1, GCN1, PABPC3, CNP, PCBP1, FAF2, VAPB, RHOT2, PSMC1, DYNC1LI1, RPS27A, RECQL4, SURF4, UBE2E1, WAC, CUL9, IVNS1ABP, PA2G4, DNAJB12, PRRC2C, TECPR1, UBE2E2, KHSRP, MTDH, PSMC6, CCT6A, LARS1, SMC3, ARL1, ALDOA, UBE2V1, IPO9, TOP2B, DOCK7, SLC39A7, DDX4, SSB, RPL15, MTHFD1, GFAP, RNF20, SPTBN2, RPL31, MGARP, GEMIN4, UBR4, SLC25A22, RPL23, HSPA5, PI4KA, HSP90AB1, KPNB1, DIS3, RAE1, RANGAP1, HYOU1, ARPC1B, CSE1L, PDS5A, RAN, PFKP, PPP2R2A, TIMM50, NDUFA10, MTMR14, HSD17B12, SPCS2, UFM1, ATR, NUMA1, NCBP1, TMPO, VDAC2, RANBP2, RRBP1, DKC1, EMD, EIF3F, RPS4X, MYL6, NOMO2, PFKL, SPINDOC, SCYL2, ATP5F1A, MYO9B, RPS23, PHF5A, HACD3, ZC3HAV1, CFL1, PSMC2, H2AX, SPECC1L, PIP4K2B, LRPPRC, HCFC1, HSPA1L, SRCAP, DNAJB6, NDUFA9, YY1, AGK, UTRN, SUN2, RANBP9, RAD21, ATG16L1, E2F7, LAS1L, MCM7, NCAPG, XPOT, ANXA2, FLNB, TRA2B, NSUN2, XPO1, RGPD1, POM121C, MDN1, RGPD3, PLEC, POLD3, RUVBL2, PRPF19, RNF213, NUP153, ACAD11, TRIP12, SSR4, ADRM1, CDIPT, MFAP1, CORO1C, DDOST, ZNF638, LANCL2, ZYX, GTF2B, MYO1E, ATP2A2, SRSF10, CTTN, FBL, SLC25A11, AIFM1, DNAJA1, RGPD5, SAE1, NUP188, TUBA1A, POGZ, LTN1, MYL6B, BEX5, GANAB, HLA-B, MYO1G, ACTN1, LPCAT1, KIF5B, UTP20, MCM3AP, PSMA4, ZNF687, SLC25A10, SON, ATG5, MKLN1, PHGDH, DDX46, HUWE1, SEC61A1, FBXW11, CEP170, MOV10, FKBP4, KIF5A, CLGN, TUBA8, PRPF6, RCN1, YTHDF2, UQCRC2, GPRASP2, DNAJC7, MTX2, PIP5K1A, EIF4A3, SLC25A13, MACF1, ACTN4, GHITM, UBE2Q1, ZC3H11A, ENO1, CCT5, KPNA1, NOTCH2, CANX, BASP1, SNRNP200, CBLC, RPS3A, IPO11, PRPS2, AKAP8L, PRDX2, VDAC3, LMF2, ATP12A, UBA6, PFKFB3, RPLP0, HECTD1, FANCI, SMARCC2, WNK1, MAP4, RPL28, IPO4, RPL34, BCAP31, ATP5F1B, SMC2, ESYT2, USP11, PSMA7, PRPSAP1, MTA2, NCAPG2, CLK3, EEF1G, CLNS1A, PSMD13, CSNK1A1, PPP6R1, HSPA9, RCN2, TRIP13, LARP1, DCD, SGSM2, CHD3, SRPRB, RPS14, EIF3B, COPB2, FARSA, ACOT9, BTBD8, RPS11, RB1CC1, SAMM50, ACAT1, CCDC88C, UBE2Q2, DPYSL3, MYO19, ATG3, UBE2D2, XPO5, PSMB5, DNAJB2, AKAP12, NOP2, LDHB, U2AF1, TMEM33, MGA, DCTN1, RPL22, NUP107, SEC16A, C1orf35, SRSF5, BTRC, TRIM28, RPL14, GOLGA3, RPL10, NPM1, SFPQ, SRRT, PRPS1, RPL30, ABLIM1, ARIH1, RNF10, ATXN2L, PSMA6, CSNK1D, HSPD1, DARS1, MARCKS, RPL13A, SLC25A3, EFHD1, BTAF1, NUP160, PPP1R12A, RRP12, SLC25A31, PPP1CC, MAGED2, RUVBL1, RYR2

Column: 41467_2023_43262_MOESM11_ESM.xlsx-Fig2g-Unnamed_2
Caption: Source Data file
Genes (110): UBA6, UBR4, UBR2, UBE2J1, NAE1, PSMD7, UBA5, USP7, USP9X, HECTD1, UBE2Q1, MAGED1, TRIM32, UBE2R2, UBE2S, TRIP12, PYURF, UBE2N, FBXW11, ATG10, BTRC, ABCF1, ITCH, AUP1, UBE2D3, MAGED2, CBLC, UBE2K, UBE2V2, UBE2G1, DAXX, UBE2L3, UBR5, UBE2D1, UBE2Q2, HERC2, SAE1, UBE2D2, TRIM11, KCMF1, UBE2L6, UBE2M, UBE2H, TRIM28, SPTB, SEL1L, UBA3, FANCI, UBR1, WAC, UBE2T, UFM1, FAAP100, DDB1, SUMO2, PRDX6, MYCBP2, UBE2I, UBE2E1, OTUB1, FANCB, RANBP10, UBE2F, UBE2A, RANGAP1, ATG7, ZFTRAF1, MKLN1, UBE2C, UBE2B, SUMO1, MAEA, CAND2, ATG5, VCP, WDR26, UBE2U, UBA2, PRPF8, UBE3C, ARMC8, HUWE1, UBE2G2, UBA1, EIF3H, ATG16L1, LTN1, UBE2V1, SUPT16H, STUB1, ARIH1, RNF213, UBE2QL1, RANBP9, CAND1, AMFR, SMARCA5, UBE2E2, RANBP2, FANCD2, ATG3, CUL9, BTBD8, SUMO3, UBE2J2, CDC34, ARIH2, RNF20, RNF40, USP11

Column: 41467_2023_43262_MOESM11_ESM.xlsx-Fig3c-Unnamed_0; 41467_2023_43262_MOESM11_ESM.xlsx-Fig3c-Unnamed_18
Caption: Source Data file
Genes (32): UBE2E2, UBE2T, UBE2W, UBE2E3, UBE2C, UBE2M, CDC34, UBE2E1, UBE2R2, UBE2V2, UBE2H, UBE2K, UBE2N, UBE2J2, UBE2J1, UBE2D1, UBE2Q2, UBE2G1, UBE2B, UBE2L3, UBE2D2, UBE2Z, UBE2V1, UBE2S, UBE2D3, UBE2G2, UBE2I, UBE2A, UBE2QL1, UBE2F, UBE2L6, UBE2Q1

Column: 41467_2023_43262_MOESM11_ESM.xlsx-Fig4a-Unnamed_0; 41467_2023_43262_MOESM11_ESM.xlsx-Fig4a-Unnamed_6
Caption: Source Data file
Genes (101): PEX5L, ACOX1, ABCD2, ACSL6, SLC25A17, POMC, DHRS4, PHYH, IDI1, FIS1, ABCD4, PXMP4, FAR2, LONP2, PEX6, PEX11A, HACL1, FAR1, NOS2, PEX2, EHHADH, PRDX5, ACSL1, ACSL5, DAO, SCP2, PEX16, PMVK, ACOT1, PTGR3, PEX13, MVK, ACOX2, DNAJC10, ACOT8, ECI2, PEX11G, SLC27A2, PEX19, PIPOX, PEX14, ABCD3, PEX1, TMEM135, ACBD5, EPHX2, HSD17B4, DDO, ACSF3, FNDC5, HMGCL, MPV17, PRDX1, ECH1, PEX10, ACOT4, PEX3, PEX7, PEX5, DNM1L, PXMP2, ACOX3, ATAD1, HAO2, ACAA1, PEX12, AGXT, TRIM37, CAT, ABCD1, PECR, CROT, XDH, GNPAT, PEX11B, SOD2, ACAD11, MLYCD, NUDT12, IDI2, BAAT, AGPS, NUDT7, ACAT1, PEX26, PAOX, HAO1, ACSL3, AMACR, IDE, SOD1, IDH2, ACOT2, IDH1, RHOC, ACSL4, SLC22A5, ALDH3A2, DECR2, CRAT, GSTK1

Column: 41467_2023_43262_MOESM11_ESM.xlsx-Fig4b-Unnamed_3; 41467_2023_43262_MOESM11_ESM.xlsx-Fig4b-Unnamed_16; 41467_2023_43262_MOESM11_ESM.xlsx-Fig6d-Unnamed_0
Caption: Source Data file
Genes (72): ACSL4, ABCD2, ACOT8, ECH1, ACAD11, EHHADH, ACAT1, HSD17B4, SOD2, ACOX1, PEX5, PRDX1, IDH2, ACOX3, PEX3, PRDX5, ALDH3A2, SOD1, IDE, ABCD4, PEX13, PXMP4, PEX19, HMGCL, MVK, ACSL6, AGPS, MLYCD, CROT, PEX16, PECR, PEX14, FIS1, GNPAT, SLC25A17, SCP2, ACSF3, ATAD1, DNAJC10, SLC27A2, ABCD3, PXMP2, DECR2, ACBD5, CRAT, HACL1, SLC22A5, RHOC, LONP2, TMEM135, ABCD1, PEX10, IDI1, FAR1, PTGR3, PMVK, ACSL1, IDH1, PEX12, NUDT12, GSTK1, EPHX2, PEX6, DHRS4, ACSL3, CAT, PEX1, PHYH, DNM1L, ACAA1, ACOT1, PEX11B

Column: 41467_2023_43262_MOESM11_ESM.xlsx-Fig4c-d-Unnamed_3
Caption: Source Data file
Genes (5): PEX11B, PEX16, PEX3, PEX14, PEX12

Column: 41467_2023_43262_MOESM11_ESM.xlsx-Fig4e-Unnamed_0; 41467_2023_43262_MOESM11_ESM.xlsx-Fig4f-Unnamed_1; 41467_2023_43262_MOESM11_ESM.xlsx-Fig6e-Unnamed_2
Caption: Source Data file
Genes (6): PEX5, PEX3, PEX11B, PEX13, PEX11A, PEX12

Column: 41467_2023_43262_MOESM11_ESM.xlsx-Fig6a-b-Unnamed_1
Caption: Source Data file
Genes (16): PEX11B, PEX10, PEX12, PEX3, PEX5, PEX16, PEX14, PEX11G, PEX7, PEX26, PEX13, PEX1, PEX2, PEX11A, PEX6, PEX19

Column: 41467_2023_43262_MOESM11_ESM.xlsx-Fig6c-Unnamed_2
Caption: Source Data file
Genes (9): PEX11G, PEX3, PEX1, PEX11A, PEX2, PEX26, PEX6, PEX12, PEX14

Column: 41467_2023_43262_MOESM11_ESM.xlsx-Fig8a-c-Human_Symbol
Caption: Source Data file
Genes (76): IDH2, SLC22A5, ACSL5, GNPAT, PEX5, ACSL3, ACSL4, DNM1L, IDI2, CRAT, HAO1, HSD17B4, ACAT1, PRDX1, PAOX, PRDX5, PEX11A, MPV17, PEX11B, ABCD3, RHOC, FAR2, CAT, HACL1, SOD1, ATAD1, PEX7, NOS2, AGPS, XDH, IDE, ABCD2, PEX1, PEX5L, PEX6, PEX14, PEX12, ACSL1, ECI2, FAR1, IDI1, ACOX2, SCP2, NUDT7, SLC27A2, AGXT, ALDH3A2, HAO2, MVK, ACOX1, PMVK, PEX3, TMEM135, IDH1, ACSF3, ABCD1, DAO, ACOX3, PEX13, SLC25A17, CROT, PEX16, DHRS4, SOD2, ACBD5, FIS1, AMACR, PEX10, HMGCL, PEX11G, PXMP2, PEX19, ECH1, PEX2, ACSL6, DDO

Column: 41467_2023_43262_MOESM11_ESM.xlsx-SupFig1b-Unnamed_1
Caption: Source Data file
Genes (19): UBE2J2, UBE2S, UBE2L3, UBE2W, UBE2G1, UBE2K, UBE2G2, UBE2Z, UBE2H, UBE2F, UBE2J1, UBE2L6, UBE2T, UBE2I, UBE2M, UBE2Q1, UBE2QL1, UBE2N, UBE2C

Column: 41467_2023_43262_MOESM11_ESM.xlsx-SupFig5c-d-spectral_counts_from_TMT
Caption: Source Data file
Genes (652): BFAR, TRIM71, USP3, USP45, TRIM27, MYLIP, BARD1, ZBTB24, ATXN3, KLHL5, PJA2, MIB1, FBXO6, RAB40C, KLHL22, SH3RF3, VPS11, TOPORS, FBXO7, SHKBP1, UBE4A, KLHL9, RNF208, MYNN, RNF43, RNF185, UHRF1, TRIM69, RNF169, CHFR, OTUD1, CBLC, PCGF6, FBXL15, UBR2, FBXL16, RNF115, USP15, DTX4, RING1, UBR1, UBR7, FBH1, USP22, TRIM65, FBXO36, ZNF521, ZNRF3, LNX2, FBXL4, PELI3, RNF26, ARMC5, USP1, ZFAND5, KCND1, MEX3A, KLHL42, TRIM58, RNF141, ZBTB41, KCTD1, ENC1, USP53, PPIL2, BTRC, HIC1, ITCH, ZBTB37, GZF1, ZBTB7A, TRIM24, KCTD16, RFWD3, STAMBP, FBXO4, UBR3, BTBD2, DDB1, PEX2, AFF4, UBE3B, KCTD21, ZNF341, RNF180, SENP8, RNF10, BRAP, TRIM36, XIAP, ZBTB35, PHRF1, SOCS7, RC3H2, SPOPL, VPS18, CUL7, RNF187, TRIM41, PLAGL1, FBXW11, KLHL14, KLHL31, SOCS3, OTUB2, ZBTB9, IVNS1ABP, SOCS1, ZBTB45, MEX3D, TMEM129, GMCL1, PATZ1, MPND, HERC5, USP25, FBXW8, ZBTB44, CUL9, CYLD, MGRN1, ZBTB7B, BIRC3, LZTR1, USP24, IRF2BPL, KLHL26, SPSB1, MUL1, TRIM26, ZBTB21, FBXL18, ZNRF1, TNFAIP3, RNF13, TULP4, GAN, RMND5B, TRIM25, BACH2, GTF2H2, UBOX5, RC3H1, SHPRH, ZBTB10, USP27X, TRIM9, RBBP6, DPF1, HERC3, KLHL41, PSMD7, KLHL24, USP34, TRIM15, RNF145, NSMCE1, BMI1, USP6NL, HERC6, MAP3K1, CUL3, JOSD1, RNF4, RNF40, RNF216, RNF34, UHRF2, CBL, RNF157, PAN2, USP36, TRIM52, RNF148, FBXO5, UNKL, RNF19B, WDR59, RHOBTB2, MNAT1, USP10, NSD2, TRIM54, RHOBTB1, FBXO11, NOSIP, KCTD20, UBE3A, BIRC2, KBTBD7, KCNA3, USP49, ZBTB14, TRIM37, ABTB2, ZBTB6, UBE3C, TRIM11, HIC2, RFFL, KCMF1, UCHL1, MECOM, LONRF3, MEX3C, RNF182, LNX1, FBXL6, COPS6, HECTD4, FBXL8, ZFPL1, STAMBPL1, KLHL27, IRF2BP2, BAP1, LONRF2, HLTF, FBXO22, KEAP1, STUB1, FBXO30, CPSF1, FBXL14, ZBTB4, TRIM46, KCTD9, CCNF, USP18, MARCHF6, BRCA1, KLHL18, USP40, ZBTB18, ARIH2, ZBTB11, LONRF1, DTX3L, G2E3, RCBTB2, RAD18, WSB1, CISH, FBXO27, ZBTB20, RNF146, RNF144A, SH3RF1, RNFT1, RCBTB1, TRIM73, HERC1, RAB40A, ARK2C, USP28, ZFP91, USP46, RNF19A, FBXW4, PLAG1, FBXO28, RNF5, SENP1, USP35, VPS8, TRAIP, ZBTB25, USPL1, RNF103, KLHL23, PRPF8, KCNB1, KLHL8, RNF126, MYCBP2, KLHL10, KDM2B, RNF7, ZNF598, EIF3H, BCL6, FBXO42, HECTD2, NFX1, ASB6, BACH1, RNF215, ASB8, TRIM2, AMFR, KCTD12, SPSB2, RNF166, MARCHF9, TRIM56, TRAF3, LGALS3BP, HECW2, FBXW2, RNF139, CGRRF1, USP39, USP5, SYVN1, ZBTB49, ZBTB5, WWP1, ZXDC, CUL4A, OTUD5, ZBTB39, USP32, ZFAND4, RNF25, USP2, USP38, VPS41, KLHL25, BTBD10, KBTBD6, UCHL5, DESI1, FBXO31, PML, UBR4, ZBTB33, ZBTB46, MKRN2, KCNC1, KCND3, USP16, OTUD4, TRAF2, RAB40B, FBXO41, FBXO46, KDM2A, UCHL3, TRIM61, ZBTB38, KCNA6, KCNA1, RNF114, FBXL20, BTBD6, HECW1, PHF7, NFXL1, BTBD1, ASB3, SPSB3, FBXO3, TRAF6, RNF133, IRF2BP1, RSPRY1, KLHL17, RNF8, OTUD7A, USP12, KCNB2, RNF167, ATRX, KLHL3, RNF14, LTN1, RNF41, KCNG1, RNF207, KBTBD11, FBXO9, PDZRN3, ZBTB12, MDM4, ZBTB26, TRIM33, CUL2, USP9Y, RNF2, BTBD7, PJA1, MKRN3, FBXO45, E4F1, ANKIB1, USP54, USP11, RNF32, USP9X, KLHL32, USP47, RNF150, DESI2, RNF214, KMT2D, KLHL11, SKP2, HERC2, FBXO8, RNF6, MARCHF7, ARIH1, ZBTB8A, YOD1, USP8, KLHL21, PARP11, MDM2, TRIM39, RNF149, TRIM68, HERC4, LRSAM1, SENP5, ASB13, ZBTB17, KCNC3, KCTD5, NEURL2, NACC1, USP48, CBLB, TRAF4, COP1, RNF213, ZBTB48, SF3B3, VCPIP1, RLF, MARCHF1, IBTK, MID2, RNFT2, KBTBD3, TRIM74, ZBTB7C, USP4, DTX2, RLIM, USP33, KBTBD2, RBCK1, USP44, MIB2, RNF170, TRIM67, NEURL1, CUL1, ZFAND6, SLX4, SPSB4, TRIP12, RNF44, FBXO15, SENP3, MEX3B, PCGF5, ANKFY1, USP37, RFPL4A, KCTD2, SIAH2, USP20, KCNC4, KLHL7, KLHL13, ABTB3, KLHL12, ZNRF2, KCTD3, CBLL1, FBXL2, RNF144B, PELI2, SENP6, TRIM5, MARCHF8, USP19, SH3RF2, DZIP3, UBR5, SPOP, SCAF11, HECTD3, KLHL20, MID1, USP13, JOSD2, TRIM32, RNF20, CCNB1IP1, TRIM13, TTC3, ZNF280A, PSMD14, RNF220, FBXW7, KCNRG, ZBTB22, FBXO33, UBE4B, ZNF511, SOCS4, RNF123, KCNG3, SENP2, TRAF7, ASB7, KBTBD4, RABGEF1, TRIM10, FBXO44, WDSUB1, FBXO24, ANAPC11, TRIM35, PEX10, KCTD7, USP31, PCGF1, RNF128, FBXO34, MSL2, PRPF19, USP43, UNK, RMND5A, TRIM6, KMT2C, RNF121, KCTD17, CNOT4, MARCHF5, USP51, OTUB1, KLHL15, RHOBTB3, KCTD15, SOCS6, RNF11, VHL, FBXL5, RBX1, RCHY1, RNF138, OTUD6B, PCGF2, SOCS2, USP42, TRIM23, USP14, NACC2, FBXO17, RNF113A, FANCL, USP30, RNF111, RNF125, BTBD9, MYSM1, SIAH1, TRAF5, COPS5, BTBD3, ZBTB3, HACE1, RAB40AL, ABTB1, RAG1, SOCS5, RNF181, TRIM47, ZBTB43, ZBTB40, MKRN1, NEDD4, WWP2, FBXO25, RNF217, KCTD6, TRIM7, OSTM1, RNF152, KLHL36, FBXW5, KCNS3, USP21, FBXL13, HECTD1, FBXL3, KCTD13, ZBTB1, TNFAIP1, RNF122, HUWE1, MARCHF2, OTUD3, TRIM3, SMURF1, TRIM62, NEURL1B, SENP7, TRIM45, OBI1, BRCC3, USP17L7, KLHL28, PRKN, MARCHF3, FBXO16, DTX3, TRIM8, PEX12, ZFTRAF1, UBE3D, WSB2, EIF3F, TRIM38, RNF38, KCTD10, FBXO32, AREL1, TRIM21, NEDD4L, PELI1, KCNA2, FBXO21, BTBD8, KBTBD8, PCGF3, RNF130, TRIM4, CUL4B, TRIM59, FBXO10, RNF24, RNF168, FBXL12, FBXO38, RNF31, ZBTB16, ZFAND3, ZRANB1, SMURF2, OTUD7B, TRIM28, CUL5, RNF135, MAEA, ZBTB2, ELOA, USP7

Column: 41467_2023_43262_MOESM11_ESM.xlsx-SupFig6-Unnamed_3
Caption: Source Data file
Genes (18): UBE2M, UBE2S, UBE2W, UBE2G1, UBE2C, UBE2L3, UBE2F, UBE2T, UBE2J2, UBE2I, UBE2L6, UBE2QL1, UBE2G2, UBE2H, UBE2Z, UBE2K, UBE2Q1, UBE2J1
